Paper: PMC12122983
Gene lists read by software from the paper's tables and supplementary files (Rummagene). Names were converted to human gene symbols, whatever the organism studied; row order is not kept.

Column: 41598_2025_1274_MOESM1_ESM.pdf-0-Symbol
Genes (59): B3GAT1, PLA2G4A, GRIA2, MMAA, ABCB1, AR, NR3C1, UQCRFS1, CXCL8, BCKDHB, MCEE, PC, RNASE3, CPOX, SLC5A8, PCCA, GRIA3, ADSL, ACADS, FFAR3, NAGS, MMUT, BTD, MMAB, IL5, IGF1, GRIA4, MMADHC, UGT1A1, ACSS1, ACSS3, GCDH, BCKDK, CPS1, ETFDH, GLDC, ASS1, HIBCH, IL4, FFAR2, LMBRD1, CYP3A4, ACSS2, OTC, BCKDHA, CPT2, GAMT, SLC22A5, ALB, PAH, HMGCL, GRIA1, IFNG, PCCB, PTGS1, MMACHC, TNF, IVD, HLCS

Column: 41598_2025_1274_MOESM1_ESM.pdf-2-CCL5
Genes (64): NR3C2, MMP9, PPARA, CS, MB, HBB, IL10, CSF1, HDAC9, ABCG2, SHBG, VCAM1, MPO, PGR, IGFBP3, POMC, CAMK2G, STAT6, PPARG, SERPINA6, GRIK1, OXA1L, MMP3, ADRB2, MAPK1, CSN1S1, SLC9A1, CYSLTR1, CYP2C9, ACSM3, IL1B, ABCC4, ABCC2, ANGPT1, CYP1A2, FTCD, BDNF, OARD1, LEP, ELANE, JUN, CRP, GRIK2, FAS, CSF2, ESR1, INS, SLC22A6, CXCL10, GSR, BGLAP, AMACR, CA5A, ABCC1, IFNB1, CCL11, GFAP, CYP3A5, SULT1A3, PTGS2, CYP2C8, SLPI, IL6, FASN

Column: 41598_2025_1274_MOESM1_ESM.pdf-3-UPB1
Genes (66): OR51E2, IL3, MMP1, MMP2, SELE, TBXAS1, KDR, IL1A, COX5A, PLA2G2A, PICK1, GRIP1, GRIN2A, TIMP1, TBXA2R, GPR42, ANXA5, SLC22A11, CA10, ACLY, ABCB11, FH, NFKBIA, PRMT1, SDHB, NGFR, HSPB1, GLCCI1, PLA2G1B, CYP19A1, APEX1, BCL2, ATP2A3, LPL, PPOX, ALOX5, PRL, CYP3A7, MME, SLC22A2, UGT2B7, LOX, DLG4, SOD1, STAT3, MTR, LPO, BMP6, CFTR, EHMT2, DLG1, TIMP2, CYP2C19, CYP1A1, HSD11B2, CYP2D6, SLCO1B1, NOS1, FGF2, NPY4R, MAPK3, PLAT, TSHR, IL16, F10, TARDBP

Column: 41598_2025_1274_MOESM1_ESM.pdf-4-IL2
Genes (66): DDC, NOS3, VEGFA, CYB5A, F3, POU2F2, VIM, PCK2, HTT, ZDHHC5, AFP, NOS2, PLA2G6, TGFB2, GRIN2B, CRAT, ANXA1, DLG3, EPO, CCKAR, CHGB, SLC22A8, BACE1, PTAFR, PLAU, TSPO, CASP8, APOE, CXCR2, THBD, MAPK10, PLA2G7, GRM2, CASP3, UROC1, PSMC6, CPT1A, ARAF, TCN2, SLC16A2, HFE, CBR1, COMT, CRYAA, SLCO1A2, IL17A, APP, SLC8A1, RYR1, FGFR1, PDGFRB, CREB1, SRD5A1, ITGB2, MAOB, UGT1A9, KRT16, ITGAL, UCP2, UROD, NTRK1, BPGM, TP53, CCK, CXCR1, SLC36A1

Column: 41598_2025_1274_MOESM1_ESM.pdf-5-CREBBP
Genes (31): SRD5A3, CLCN1, HGF, GRIN1, CYP2E1, CASP1, HBG2, SLC16A1, CYCS, TPH2, MAPK14, IL11, TDO2, UGT1A3, VHL, TYK2, SLC22A9, HDAC2, PIK3CA, PRLH, SLC5A12, SRD5A2, CHUK, ACP3, CTSB, GAD1, PTGER3, NPPB, TGFB1, PATJ, STAT1
